Paper: PMC9462830
Gene lists read by software from the paper's tables and supplementary files (Rummagene). Names were converted to human gene symbols, whatever the organism studied; row order is not kept.

Column: DataSheet_2.xlsx-DAVID_gene_ID_2022-OFFICIAL_GENE_SYMBOL
Caption: of 3989 genes. We noted that only 1102 has DAVID gene ID annotated (see **Supplementary Xl sheet**)  Click here for additional data file
Genes (1100): MDM4 GPR85 NDST2 KMT2A PCDHA9 LCOR TMED5 SLC38A1 TEAD2 TRIM24 LIPT2 ATG5 CTBP2 RNF41 NUMB NGF HNRNPD MYRIP SPTLC1 PTK2B ARPP21 PDIK1L NR6A1 PCMTD1 MYLK CRK IL18BP LAT ZNF266 NPNT CD4 CLDN1 TOB1 CNKSR2 SEMA4C LIMD2 ZNF362 NCOA7 MINK1 AMT GOLM1 FGFR1 SEMA3B PEX5L MIER3 ABCG1 ZNF280D HAPSTR1 ASPH KLHDC8B TBC1D1 PAX3 ATL3 MARS2 ZC3H3 DMXL2 KIAA0930 HHLA2 RAB18 MAP3K8 E2F6 PBX3 REEP1 SLC25A36 LIN28B HOXD1 TSPAN6 ENTPD1 ITPR1 PARD6B EPHA5 REPS2 TXNRD1 FOXM1 TNFRSF1B BIN3 LRRFIP2 NNT ARHGAP24 BROX PHF3 LITAF ABCG4 ATG13 SLAMF6 SDHD ZFP91 SLC7A2 RFX3 CYP46A1 CGNL1 CEP41 DCLRE1B C21orf91 TEF UNC80 SH3GLB1 AHCYL2 PCMT1 TTC39B AEN AKAP6 C2 MTF2 SNX10 PPFIA2 PPP2R3A ARNT RNF138 GABRB2 STXBP5 NLRX1 SOCS2 ZMYND11 OSBPL3 RAD51 PARM1 ZNF318 ANKRD49 MYO5A FRAS1 ABCB9 HIPK3 RPH3AL ZNF138 ZNF10 PDP1 PTBP3 COL5A2 STK40 SLC10A7 HMGA1 GPBP1 PAX5 SSBP2 PPCS RFESD CADM2 NUP62 SMIM3 NSG1 BCL2L11 HMBOX1 MPP2 PRKG2 ZBTB17 EIF4G2 SMAP2 NKD1 SGK1 ZDHHC15 PLSCR4 CHRD CALCRL ZNF583 GLRX SDR42E1 GNE ELMO2 ARK2C CACNB4 SLC5A9 PTPRD C9orf40 RAD23B RUFY3 ZNF133 RUNX1T1 ANP32E APLP2 CD300LF DIO2 MGAT4A PLA2G15 IQCB1 BRWD1 FBXL12 AK4 IGDCC4 AGBL1 LRRFIP1 CCDC141 PPP1R12A PNKD RUNX2 FAM91A1 TTPAL ABHD14B LRIG3 MEIS3 UBE2D3 AHCTF1 DPF2 MOG GDF6 TTC14 BAZ2B ZNF780A UBXN2B CCNF DAG1 PDIA6 SCN1A KCNQ5 ETV1 UHRF1 GSKIP RPL15 ZNF493 IGDCC3 CARF PCDHA6 DCX ZNF516 MATCAP2 PRDM10 OTUD5 PHC3 DNAJA2 PDE4D SMAD3 DDI2 STAG2 TGIF1 MDGA2 BSDC1 RFX5 DLST KLC4 PIGN KCTD21 CRLS1 ATP8A1 PRKG1 ABL2 MAP4K3 MC2R ARFIP1 RANBP2 MRO ACOX1 NME4 GRB2 DYNC1LI2 STX3 THAP9 SCN11A RBMS3 IGF2BP3 WNK1 SEMA3F PDPR SPOCK3 UTY CAMK2G RTN3 ZNRF3 FBXO21 DOK3 KLF6 SOX5 ZMYM2 SLC25A40 MDFI GAB2 PGR SLC1A3 ZNF268 CDKN1A ZFHX3 ZBTB10 PHLPP2 VCF1 TGOLN2 OPRM1 FRMD4B DDX19A TK2 DCAF5 PPP2R5E BACH1 HIP1 SLC2A12 NUP50 ZFAND5 SLC30A6 PDLIM5 NCOR1 ARMC1 ZNF286A COIL MID1 SLC6A1 CDC34 KLHL31 FAM133B CLP1 ARRDC4 AMMECR1L SALL1 ENAH ZBTB39 ZNF595 SLC5A6 PRKAR1B HDX SLC11A2 SLC39A9 LARP4 SERPINB9 YWHAZ RIMS2 PUS7L PHTF2 RASGRP1 SLC17A9 TMEM106B DLGAP1 LIMK2 RDX PARS2 AMOT FNIP1 FAM107B INSR ZKSCAN8 SH3YL1 EYA4 ACVR2A ATXN3 HMBS MPP1 SLC25A18 MAP4K4 COL1A2 EXTL2 CCL7 KCNK10 PRPF38B GAS7 SLC10A3 GALC DAZAP2 SCOC CNTN4 PPM1A ADAMTS8 TGFBR3 IDH1 LCORL TRIP12 DOCK7 B3GNT7 ANK3 PPP1R15B ST3GAL1 ARHGEF38 CEP135 CD164 RASSF2 BLCAP CREBRF TACC1 DEPTOR FGD6 PCDH11X ANO10 SLC25A27 BTBD9 EEF2K KCTD1 CCNJ PLEKHA5 DPP10 SPP1 SOAT1 PTGES3 MBNL2 ESR1 ZNF260 UBE2V1 ARHGAP5 DDX3Y MRAS ARHGEF15 ZBP1 SBNO1 ZFYVE26 SIGLEC14 CLEC4M TBL1XR1 SYNCRIP AKAP19 ADRB2 ZBTB8B CLDN12 MOB1B IGF2BP1 CPEB2 SMARCAD1 RPUSD3 E2F2 AKIRIN1 USP25 POLL MXD1 LGR4 TACC2 SESTD1 RORA FOXP1 KLK10 PLA2G3 ITGB3 SNX30 MIMS1 PXN DDX19B SLC25A25 MAPK6 SNX16 ODF2L DZIP1L WWP2 PBX1 SLC20A1 BARD1 LUZP1 TMPPE TRAF3 SESN3 ERCC6 KLHL5 EEA1 DCAF15 PDP2 ACSL1 PER3 JADE3 ZNF275 GNPTAB PXK PPP1R12B RAB11FIP4 SLC25A24 IGF2BP2 TSC1 CHEK1 STAT2 CTSB CHD4 CYB561D1 LBR COMT ADAMDEC1 WIPI2 CLCN5 MTDH SRGAP2 AMER3 RFX6 GFM2 PCDH19 PHF20L1 DLGAP4 MIB1 PLEKHA1 SYNE1 ATXN7 FXR1 MAB21L3 ARHGAP28 DCN ABI1 SPOP OCIAD1 SKIL TRPV4 BKGD DPP6 RIT1 KIF2A SYNPO2L GSG1L GGA3 RIC1 STARD13 AGFG1 FMR1 XKR8 EPB41L1 LIPH GPM6A SERF2 MMS22L NVL BANP SPECC1L RBPJ GABRA1 ANKIB1 NSMAF CAPRIN2 IMPG2 THRSP DPYSL2 RICTOR FKBP1A CLDN16 ZNF644 TRIM71 CPEB1 PCBP4 ZNF652 CASP7 SPRY1 C8orf58 ELAVL4 CPA4 TRIM2 EPB41L5 ABT1 BZW2 BCAT1 MTUS1 ABCC5 AMD1 B3GALT5 APBB3 ESRRG PEX5 SCD OGG1 TCAIM NF2 TSPAN18 TWF1 TLK2 ZNF655 COL4A6 COL3A1 CELF3 TAF9B NFATC2 HMGA2 CYP4F2 TIA1 NOL4L CREB5 RNF145 MFF SV2B TMOD2 PCDHA10 HIC2 ARHGAP12 KCNIP1 ACER2 RGMA NREP SPIRE1 NEDD4L DLGAP2 COBLL1 NYNRIN FZD4 TMPRSS2 PCYT1B KLHL13 ITCH ZBTB20 TCF7L2 REST RGS7BP ARPP19 ARID1B DDN RGS4 SLC52A3 SCML1 NPHP3 TBC1D16 RASSF8 GPN1 SUPT7L USP24 PLXNC1 PLEKHG6 PLD1 KLF7 SMC1A FZD3 HPSE2 TMEM255A ZFHX4 ARMC8 CCSER2 SNAI3 MAPK8 SLC39A12 OSBPL8 PEX11B USP32 G3BP2 BCL2L13 PITPNM3 UNC5D CASK ADAM12 RMI2 FOXP2 ULK2 TOR1AIP2 NHLRC3 RBM12 KIF21A MED4 RDH10 NAA30 SOX6 TEX2 MOB4 SH2D2A USP46 MAP3K3 ADAMTS15 PLXND1 PTPN3 PAG1 THRB TXNDC8 MTFR1L NFASC PLD3 TNFAIP8 BTBD3 SGK3 CD274 TBC1D13 WLS RCN2 FRMD6 ZNF273 MBTPS2 EMC1 ZFAND4 CCDC117 GRPEL2 KCNIP2 ATRX ESPL1 RREB1 ARMC10 TJAP1 LCLAT1 IRS2 DPP3 LMX1A CCDC17 TMEM167A CLSPN MAPK9 NMNAT2 NR3C1 DUSP22 GPRASP1 TBL1X ERGIC1 RNF146 USP44 ACTR2 CCR7 CASP3 FIGN RASA1 SUB1 VAPB GAN MORF4L1 LIMCH1 PIK3R1 GMNN SMAD7 PNISR ZNF322 FRMD5 FNDC3A ELOVL4 GCNT4 PNPLA6 NRARP DTNA RAB23 ZNF710 ARHGAP32 TGFBR1 SPRYD7 PGRMC1 MICAL3 NR2C2 PRKAA2 SCN2A SMG7 ATG10 OGT TGIF2 FAM135A PTPRR SOX13 PARP16 HIF1AN RABGEF1 TRIM67 DMTN LRIG2 SPATS2L DCP1A BBS9 UTRN PPP2R1B SMAP1 ST3GAL6 MAP3K7 BCL11B HNRNPF GOLGA1 BACH2 PPM1B SEMA4F GNGT2 AFAP1 INPP4A GHR WDR31 FHL2 MARK1 ZNF566 RPS6KB1 TMEM100 CD84 CDK14 ACVR1C CLASP2 ROBO2 TBKBP1 SPRY4 WASF1 USP9X COL11A1 SEMA6D DERL1 RSPO2 SLC16A6 HPSE BDNF SUCO API5 ZHX1 MAP7 ANKRD12 RIOK3 NFAT5 EDEM3 IST1 BOLL GDNF CLASP1 HRH1 SYNJ1 STRBP DMD RCOR3 RAB11A FIGNL2 WDFY3 PIK3R3 CBX5 TPD52 TARBP2 BACE1 ABR FOXO3 CNIH4 IFI44L NAP1L1 DGKH C5orf24 RAI2 PSMA5 ZNF879 SYNRG ZNF302 ERCC4 UBE4B HAND1 PEX2 EHBP1 USP3 STRN3 FBXO11 GALNT1 SLC12A2 NDRG4 PPP2R2C UPP2 CD59 FBXW7 FAM222B ARF1 SLC35G1 CHD1L RNMT CD86 GPNMB KATNBL1 SH3BP2 PLS1 IQGAP2 IRX5 ZNF345 RBMS2 NSMF SCP2 NPTN RALB GPRASP2 RGS5 FBXO32 WDR37 NKX3-1 C19orf47 KITLG RAB3GAP2 MLLT3 NEDD1 DLG1 OPA3 ZBTB5 CUL2 AP1S1 TATDN3 KATNAL1 SLC25A32 SPATA2 COPS7B RAP1B TNPO1 MRS2 EPC1 CDC25A RAB27A SMG6 MAP3K9 TSEN34 GRIA1 SREBF2 AZIN1 BEGAIN SLC25A14 NOS1 SPRYD4 FRS2 SMARCC1 KMT2D TTLL4 LAMP2 NEB SIN3A RGS16 FBXL20 CBLL1 RAB3GAP1 FDFT1 GNG5 MBNL3 SLC25A12 SET PTPRO GRIA3 CRY2 DIP2A FNDC3B PLEKHB2 PTPDC1 PLEKHA8 NXT2 SSPN PAPPA FAXC EDN1 TRAF6 CERCAM MAPT FMO4 AFF2 RAD21 GATM CPD DEF8 CLCN3 RFC1 PCDHA1 SRP19 COPS2 CXADR RNF20 MYO1F CNEP1R1 CAPRIN1 ARHGAP20 GOLGA4 ATE1 GREB1 SCN4B PAPSS2 MBNL1 WT1 DCAF6 NR1D2 ATP2B2 DAGLA BZW1 MAST4 TRIM41 SLC4A8 BEND4 PDXDC1 RPUSD2 ZSWIM5 SLC20A2 BCLAF1 PRRX1 TPK1 NFE2L2 ESR2 VEGFA MLF1 KRABD4 NCKAP5 ZNF274 FASLG TMEM64 KCNC2 SOWAHA SEC14L1 BRWD3 PXT1 LMO3 CMKLR1 CBL MYB ZFAND6 RAD18 PRSS22 HOOK1 DNA2 TET3 VCAN MED8 DMRT2 CCDC90B SLC39A8 GPD2 DISC1 TMEM254 HHAT ZEB2 MEF2A C2CD5 ENTPD7 TBPL1 STK33 SULF1 NR4A3 KANK1 SEMA5B TLE4 E2F5 DCUN1D4 CALU ZFYVE1 TFDP2 CLOCK SSX2IP UHRF2 ANKRD46 INPP5J HDLBP PIGA DHDDS ARG2 MIS12 NRAS CPNE1 ZBTB4 VPS54 GXYLT1 HIPK1 CCNY KLF9 SLC12A5 EPB41L3 RRM2 ZNF559 IGF1R CEP120 PRMT2IP ARMCX2 TULP4 MASP1 ODF2 MEIS2 SOCS1 MFSD8 AK5 PDK1 GPR26 PPP6R3 MAP3K1 CCDC149 ATP8B4 DORIP1 EYA1 CCNC ERLEC1 NAV2 LIN54 SCN3A NEK3 CPEB3 YOD1 USP38 ZSCAN31 ALG13 SLC13A3 CHRM2 NME6 SYPL1 MELK CRTAM FAS PARD3B TPD52L2 CDH23 NOVA1 ADARB1 BTRC YTHDF3 NCALD PAM ADRB3 KLHL23 MIER1 SERBP1 RNF5 SREK1 SHOC2 MBD2 SPATA13 PICALM INTS2 JARID2 ZCCHC3 ABCC10 PLAGL2 CAMTA2 ARL8B CBFA2T3 COL24A1 ANXA11 ARHGEF3 DAPK1 SLC30A8 PRTG DYNC1I1 ZNF512B CSDE1 PALD1 POGZ THSD4 DYRK2 ZKSCAN1 MMS19 SMCR8 SORBS2 SHISA6 USP12 SIRT1 PDCD6IP DEPDC5 ELF4 PCGF3 CPM APAF1 KCTD17 DDX3X RARB DNAJB14 SCN8A SLC26A7

Column: DataSheet_2.xlsx-1102genes_more_than_4_hits-DMD
Caption: of 3989 genes. We noted that only 1102 has DAVID gene ID annotated (see **Supplementary Xl sheet**)  Click here for additional data file
Genes (1134): MPP1 ZNF273 ATP2B2 SLC5A6 COL3A1 CXADR FDFT1 CNKSR2 WARS1 ZNF138 ZEB2 TTPAL CLCN3 CELF3 SCN1A MLF1 FAS RBM12 ZSCAN31 BEGAIN ITGB3 MASP1 RABGEF1 CDC25A SLC52A3 SLC25A27 PTPRO ANXA11 SLC25A32 GSKIP RUNX1T1 PTK2B OPA3 RUFY3 TNFRSF1B SLC6A1 BACE1 GPBP1 SLC20A1 KCTD17 NFE2L2 NRARP TRIM71 CHD1L ZNF516 TGIF2 G3BP2 KLHDC8B SPECC1L PALD1 SOX5 UHRF2 BCL11B TBKBP1 MOB1B VEGFA ADAMDEC1 ZNF260 MAST4 SPATA13 PEX2 MIER1 ADRB3 DPP6 PARD6B LRRFIP1 NR1D2 RRM2 HOXD1 SH3BP2 ZNF280D OCIAD1 ARMC1 PLAGL2 CRLS1 ABCB9 RIMS2 ARRDC4 PHLPP2 NCKAP5 FHL2 RASSF2 CD84 CHD4 LUZP1 PLPP6 KLC4 FBXL12 WDFY3 SESN3 SHISA6 CDC34 NPHP3 DPYSL2 MAPK9 SPOP HPSE2 THRB CCNF FIGNL2 MEIS3 PXK RPS6KB1 CNIH4 YWHAZ XKR8 PAX5 NLRX1 CLP1 NYNRIN NUMB KCNK10 DAGLA FZD3 PDXDC1 INPP5J PLEKHA1 CREB5 ZMYM2 PBX3 THRSP SEC14L1 CD4 ERGIC1 ABL2 GPRASP2 NEDD1 VCF1 ANKIB1 ARFIP1 YTHDF3 PRTG RNMT THAP9 NR3C1 KLF6 NSG1 GLRX TACC1 ARL8B MAP4K3 TBL1XR1 CASK EPC1 SOX13 ADARB1 MAP3K3 DLGAP2 TRIM67 TACC2 ZNF652 ARF1 IL18BP C19orf47 ELOVL4 MTF2 CLDN1 PPP2R3A ERCC6 EYA1 ZNF879 HHLA2 TRAF6 SIRT1 CLOCK TATDN3 ANO10 MPP2 TRIP12 ZBTB10 PNISR PCMTD1 TEPSIN KCTD1 DCAF5 MC2R ZFHX4 ACSL1 SKIL DEF8 NEDD4L ZNRF3 LIMCH1 CD86 KANK1 AFF2 ELAVL4 PHTF2 PSMA5 TIA1 STRN3 MIDEAS APAF1 MIMS1 ZNF559 RNF20 MAPK8 DLGAP1 SNAI3 ATL3 SYNJ1 PPCS ALG13 HRH1 SCOC ZNF512B YOD1 EXTL2 CAMK2G AKAP19 SPTLC1 SMC1A NREP SLC5A9 BRWD3 GHR SEMA4C SREK1 MAP3K7 APLP2 TTC39B IGDCC3 ZBP1 SERF2 PPP2R2C OTUD5 DLST TOB1 CPD ARHGEF3 PARD3B CD164 DISC1 RDX STAG2 SOX6 UHRF1 HHAT VPS54 ZFYVE1 ATG13 MINK1 RASSF8 KITLG IFI44L COPS7B TBC1D13 CCDC141 RASGRP1 ESR1 PCMT1 MBD2 CHRM2 DHDDS NSMF TEF RAB3GAP2 TGFBR1 TMOD2 ZNF133 BEND4 CEMIP2 LIMD2 AMOT UTY GDNF CACNB4 EDN1 CPEB3 DYNC1LI2 CLASP1 DDX3X PRKAR1B SH3GLB1 ZNF318 C2CD5 DGKH FAM135A GRAMD2B API5 SALL1 ATG5 ZCCHC3 PPM1A STXBP5 FASLG PCDH11X FMO4 CYP46A1 MRS2 SMARCC1 MAP3K8 ITPRID2 DTNA CAPRIN2 AKIRIN1 PRRX1 MEIS2 USP38 ZNF286A USP44 RAB23 TTLL4 BBS9 HIPK3 FIGN SDR42E1 FMR1 DCN FAM133B ZBTB17 NF2 BANP BKGD MATCAP2 SLC30A8 SLC12A5 FOXM1 SSX2IP ZSWIM5 ABCG4 SRGAP2 LCLAT1 LIMK2 NGF COL4A6 SOAT1 RASA1 SPIRE1 SLC10A3 CUL2 PPM1B BDNF GNPTAB CLCN5 PTPRR AMMECR1L INSR DCP1A TMEM64 HIC2 SCD TBL1X MARS2 PGRMC1 NME4 AMER3 MTFR1L SLC39A12 PLEKHA5 WT1 RCN2 OSBPL3 ARHGAP32 BCLAF1 RAD23B ARHGAP12 NFAT5 TLCD5 STK33 SSPN TSC1 DEPDC5 ZFHX3 PGR MGAT4A SREBF2 GABRA1 MOB4 ADAM12 RDH10 STAT2 SERBP1 SLC20A2 IQCB1 DYNC1I1 PDLIM5 UBXN2B FBXL20 JARID2 PPP2R5E SLF2 SMG7 LRIG3 TMPPE SMG6 ANK3 FRMD5 TBPL1 SRPRA IMPG2 DIP2A KCNQ5 TMPRSS2 SNX16 INTS2 GPNMB PIK3R1 GPR26 GNE NRAS BACH2 TBC1D1 ZFP91 GMNN CAPRIN1 MTDH DCAF6 ZC3H3 PRKG1 NHLRC3 TXNRD1 ZBTB5 CD59 PIK3R3 SIN3A KLHL13 LMO3 SLC12A2 C5orf24 SLC25A40 DMTN E2F2 TRIM24 ZNF10 ATXN7 NCOA7 RFX5 MAP3K1 USP32 SMCR8 RNF145 FAXC LIPH ABCC10 FBXO32 ATP8A1 KCNIP2 MYO1F RBMS3 COMT KLF7 FKBP1A FNIP1 ABHD14B BZW2 CYP4F2 CERCAM PAPSS2 TFDP2 HDX CTSB PPP1R12B TJAP1 ZNF710 SNX10 MIB1 ZBTB8B SSBP2 CD274 EDEM3 CHRD HIF1AN SV2B TEX2 MYRIP PDP1 ERLEC1 LAMP2 PALS1 CPA4 ARHGEF15 PCDHA6 FAM91A1 SLC4A8 RARB FOXP2 HAND1 PPP1R15B MORF4L1 POGZ EPB41L5 PPP6R3 PLEKHB2 ARNT FRS2 RAB27A CPEB1 MBNL1 HAPSTR1 PAK5 GAREM1 SIGLEC14 DLG1 LIN28B PLA2G15 BLCAP TMED5 ACVR1C CDKN1A E2F6 KIAA0930 C9orf40 WDR37 B3GNT7 SLC30A6 CADM2 UPP2 ADGRG2 RAB3GAP1 BTBD9 GRIA1 KIF21A SULF1 IGF2BP2 AMT FNDC3B MOG CNEP1R1 ARPP21 TCAIM HNRNPD RBPJ SLC26A7 NR6A1 CALCRL RFESD ZNF302 RIC1 DDX3Y TSPAN18 TNFAIP8 THSD4 IST1 RAP1B ARMC10 SGK1 CLDN16 GPN1 LCOR SCML1 PTPDC1 MLLT3 RALB SERPINB9 TULP4 RTN3 STARD13 AHCYL2 IRX5 CASP3 MED8 IGF2BP1 ZKSCAN8 DMXL2 CCNC SET STIMATE OSBPL8 GAB2 PIGA GREB1 LGR4 CGNL1 RSPO2 ATE1 PEX5L ADAMTS8 FBXW7 KLF9 TRIM2 MAP7 DCAF15 PDPR BROX FOXO3 EPB41L1 BARD1 FXR1 BTBD3 ZMYND11 GNG5 USP25 SPRY4 DOK3 SLC7A2 CDIN1 TRAF3 LIN54 ARHGAP20 CDK14 FZD4 DMRT2 ARK2C ANKRD46 KLK10 SEMA5B MDM4 MEF2A DNAJA2 DCX MELK COL11A1 GDF6 MAPK6 DPP3 CPM CLSPN FAM222B FRMD4B MFF SCN11A BIN3 ZBTB4 ATP8B4 FRAS1 EYA4 GNGT2 FBXO11 PHF3 KATNBL1 DLGAP4 SBNO1 CCDC17 PCBP4 PHC3 ULK2 PLEKHA8 ARG2 EPB41L3 CCDC149 RREB1 CD300LF HMGA1 APBB3 CYB561D1 GGA3 SMAD3 MID1 SYPL1 PLD1 BCAT1 RPUSD3 MAP4K4 SLC35G1 WDR31 ZNF275 ACVR2A GSG1L ZBTB20 FNDC3A B3GALT5 PLEKHG6 NDST2 PNPLA6 GPM6A PXN PAPPA SLC2A12 TBC1D16 ZFAND5 PEX11B SUCO SOCS1 TARBP2 PLXND1 SCN4B DDX19B AGBL1 GRB2 PLXNC1 SRP19 DPF2 PAX3 CLEC4M RGS7BP PPP1R12A IGF2BP3 USP9X RFC1 GOLGA1 SLC25A18 ABCG1 PCDH19 ANKRD49 KMT2D PLPP5 PDCD6IP SMIM3 ENTPD7 JPT1 PHF20L1 PTPRD ZNF274 RBIS ESRRG TK2 C21orf91 RAD21 RAI2 SGK3 RAD18 NAV2 MTUS1 PPFIA2 SEMA4F GALC PRSS22 WNK1 LAT PAG1 CPEB2 HMGA2 KRABD4 RICTOR ZFAND4 RUNX2 TAF9B PLD3 SLC16A6 ENAH ARMCX2 CARF SLC13A3 REEP1 LITAF ITCH TMEM100 DDN RAB11A GCNT4 GPD2 ZNF780A HDLBP SGO1 SDHD GOLM1 TMEM121B SH3YL1 NXT2 SYNE1 SORBS2 KCNC2 CEP135 RORA GFM2 SESTD1 FBXO21 MAP3K9 SUPT7L COL5A2 REPS2 LRIG2 SLC10A7 PDIA6 NKD1 ROBO2 SPATS2L BRWD1 SMAP2 CEP41 ESPL1 ZNF583 MDGA2 HIP1 SYNPO2L USP46 TOR1AIP2 CLDN12 MIER3 RNF138 MYB UNC80 ZNF493 TCF7L2 VCAN MAB21L3 DCUN1D4 HPSE CLASP2 CBL KLHL31 ADRB2 PDIK1L CPNE1 PRMT2IP SNX30 C8orf58 PARM1 SYNCRIP TMEM167A DOCK7 KLHL5 MIS12 UBE4B PLA2G3 GABRB2 WIPI2 SLC38A1 HNRNPF OGT BCL2L13 MBNL3 SLC17A9 ZNF322 PABIR2 PRPF38B SPP1 SHTN1 EEF2K FRMD6 KCNIP1 PDE4D DNAJB14 COPS2 PCDHA10 ACOX1 INTS6L LRRFIP2 KLHL23 ADGRG6 SUB1 RPUSD2 TPD52 REST SCN8A GOLGA4 DCLRE1B CCR7 MINDY2 NPTN ITPR1 CBFA2T3 JADE3 SOCS2 NOVA1 TXNDC8 IDH1 MED4 NFATC2 MXD1 RGS4 DNA2 IGDCC4 PARP16 MBTPS2 ABT1 SCN2A PCYT1B DDI2 GAN SLC25A14 DPP10 MMS19 DAG1 TSPAN6 IRS2 STRBP RNF5 HIPK1 EEA1 AMD1 CNTN4 UNC5D MDFI CRK ZNF566 ENTPD1 WASF1 PPP2R1B TENT4B RANBP2 OGG1 STX3 DDX19A RAB11FIP4 PDP2 TGFBR3 SPRYD7 RCOR3 TRIM41 SCN3A DORIP1 CHEK1 PER3 ARHGAP28 ANP32E MBNL2 SLC39A9 SEMA3B SLC25A25 CRTAM SEMA3F PLS1 CTBP2 ANKRD12 EOLA1 LCORL NCALD ASPH BAZ2B AEN GRPEL2 NVL GAS7 NAA30 PEX5 MYLK UBE2D3 DERL1 MAPT RBMS2 STK40 USP3 SLC25A36 IGF1R PTPN3 RGMA TRPV4 AFAP1 TMEM255A NKX3-1 MFSD8 AK4 SOWAHA VIRMA RFX3 BCL2L11 ZNF266 AGFG1 COIL TGOLN2 BZW1 COL24A1 NEK3 HMBOX1 SHOC2 POLL EIF4G2 PICALM PIGN EPHA5 KCTD21 ADAMTS15 CCL7 NUP62 RIOK3 ST3GAL6 HMBS CREBRF PDK1 EHBP1 INPP4A MYO5A CBLL1 NEB CCDC90B ELAPOR1 ATRX TLK2 GXYLT1 CMKLR1 CASP7 ODF2L GATM NME6 TGIF1 ACER2 HOOK1 PCDHA1 NPNT PITPNM3 PLSCR4 CCDC117 ATG10 DUSP22 SMAD7 AK5 ARHGAP5 NR4A3 MRO SCP2 ARMC8 ESR2 ZNF268 CAMTA2 ST3GAL1 PAM DAZAP2 CSDE1 RIMOC1 FOXP1 TLE4 CRY2 DZIP1L CCSER2 ZBTB39 ARID1B RMI2 ZNF345 PRDM10 RPL15 SLC25A24 ZFAND6 CDH23 SLC1A3 KMT2A ZDHHC15 DEPTOR ERCC4 ZNF362 LIPT2 PUS7L ABCC5 AZIN1 CCNY NNT ZNF655 BTRC UTRN UBE2V1 ODF2 ELF4 EMC1 NDRG4 PTGES3 GRIA3 ZNF644 VAPB RFX6 ELMO2 TET3 DAPK1 NUP50 PNKD AP1S1 RNF146 NOS1 FGD6 CEP120 LARP4 NSMAF TSEN34 PXT1 LBR SLAMF6 ZFYVE26 MARK1 WWP2 WLS RGS5 SLC39A8 NOL4L RIT1 SLC25A12 COL1A2 USP24 RPH3AL GPAT4 CALU SPRYD4 BOLL E2F5 ATXN3 GALNT1 ETV1 KATNAL1 BSDC1 DYRK2 ZHX1 PTBP3 SPRY1 GPR85 BACH1 TMEM254 ZNF595 ZKSCAN1 SLC60A1 ELP1 SMARCAD1 ABI1 SH2D2A SYNRG C2 NCOR1 CCNJ AHCTF1 PBX1 OPRM1 IQGAP2 TWF1 PRKG2 ARHGAP24 PCDHA9 SEMA6D FGFR1 NMNAT2 MRAS LMX1A SPOCK3 SMAP1 ACTR2 TEAD2 GPRASP1 AKAP6 SPATA2 PRKAA2 TPK1 RNF41 NR2C2 ARPP19 ABR USP12 NAP1L1 FAM107B TPD52L2 PARS2 CBX5 KIF2A COBLL1 TTC14 LRATD2 TMEM106B NFASC RAD51 MICAL3 TNPO1 RAB18 SLC11A2 DIO2 ARHGEF38 MMS22L RGS16 PCGF3
